Gene lists read by software from the paper's tables and supplementary files (Rummagene). Names were converted to human gene symbols, whatever the organism studied; row order is not kept.

Genes (22): ADH4, AFM, APOA5, APOF, C9, CYP1A2, CYP2A6, CYP2C8, CYP2E1, CYP3A4, CYP4A11, CYP8B1, F9, HAMP, HGFAC, PCK1, RDH16, SERPINA11, SLC10A1, SLC22A1, SPP2, UROC1
Column: mmc2.xlsx-Table_S1-Table_S1_Immune_signatures_gene_sets

Genes (5): CD163, CD33, CD68, CEACAM8, ITGAX
Column: mmc2.xlsx-Table_S1-Unnamed_1

Genes (7): COL1A1, COL1A2, COL3A1, COL6A1, DCN, FAP, PDPN
Column: mmc2.xlsx-Table_S1-Unnamed_2

Genes (7): CD34, CDH5, CLDN5, ENG, FLT1, PECAM1, VWF
Column: mmc2.xlsx-Table_S1-Unnamed_3

Genes (13): CD4, CD8A, CTLA4, CXCL10, CXCL9, EOMES, FOXP3, GZMA, GZMB, ICOS, IFNG, PRF1, TNF
Column: mmc2.xlsx-Table_S1-Unnamed_6

Genes (12): CST7, CTSW, GNLY, GZMA, GZMB, GZMH, IFNG, KLRB1, KLRD1, KLRK1, NKG7, PRF1
Column: mmc2.xlsx-Table_S1-Unnamed_7

Genes (10): CD8A, CD8B, CDC50B, CRTAM, CTSW, GPR171, GZMK, IL2RB, SH2D1A, USP36
Column: mmc2.xlsx-Table_S1-Unnamed_9

Genes (10): COLQ, CXCR6, DHX8, GZMH, GZMK, LAG3, PVRIG, PYHIN1, RGS9, ZAP70
Column: mmc2.xlsx-Table_S1-Unnamed_10

Genes (7): CD8A, CTLA4, FASLG, HAVCR2, LAG3, PDCD1, TIGIT
Column: mmc2.xlsx-Table_S1-Unnamed_11

Genes (18): CD2, CD27, CD3D, CD3E, CD3G, CD40LG, CD5, CD7, CD96, CTLA4, FOXP3, GOLGA4, GPR171, ICOS, RIC3, SIRPG, TRAF1, TRAT1
Column: mmc2.xlsx-Table_S1-Unnamed_12

Genes (9): ANKRD55, CD27, CHMP7, CLC, CTSW, DNAJB1, HAUS3, RBL2, ZNF394
Column: mmc2.xlsx-Table_S1-Unnamed_13

Genes (15): ARHGAP15, CCR4, CD226, CD28, CD40LG, CTLA4, GPR15, GPR171, GZMA, GZMK, HMGB2, PDCD1, RBL2, TRAT1, UBASH3A
Column: mmc2.xlsx-Table_S1-Unnamed_14

Genes (22): ANKRD55, CCR4, CCR8, CD40LG, CDC14A, CTLA4, DAB1, DLEC1, DNAJB1, ERN1, FBXL8, FXYD7, GPR15, ICOS, KRT1, OBSCN, POU6F1, SIRPG, SLC4A5, TPO, TRADD, TRAT1
Column: mmc2.xlsx-Table_S1-Unnamed_15

Genes (7): CCR6, CD40LG, GALNT8, KLRB1, LTK, MCF2L2, TRAT1
Column: mmc2.xlsx-Table_S1-Unnamed_16

Genes (10): CCR4, CCR8, CTLA4, FOXP3, GPR25, HS3ST3B1, IL2RA, KCNA2, LAIR2, MCF2L2
Column: mmc2.xlsx-Table_S1-Unnamed_17

Genes (8): CD38, CSF2, CTLA4, IFNG, IL12RB2, LTA, STAT4, TBX21
Column: mmc2.xlsx-Table_S1-Unnamed_19

Genes (6): CXCR6, GATA3, IL26, LAIR2, PMCH, SMAD2
Column: mmc2.xlsx-Table_S1-Unnamed_20

Genes (10): BACH2, BANK1, BLK, BTLA, CD79A, CD79B, FCRL1, FCRL3, HVCN1, RALGPS2
Column: mmc2.xlsx-Table_S1-Unnamed_21

Genes (5): CD163, CD68, MAFB, MARCO, VSIG4
Column: mmc2.xlsx-Table_S1-Unnamed_23

Genes (13): CCL13, CCL17, CD1A, CD1B, CD1C, CD1E, CD209, CD80, CD86, CLEC10A, FCER1A, GFRA2, KCNK13
Column: mmc2.xlsx-Table_S1-Unnamed_24

Genes (8): ALOX15, CCL13, CCL17, CCL18, CCL23, CCL24, CD209, F13A1
Column: mmc2.xlsx-Table_S1-Unnamed_25

Genes (10): C1QA, C1QB, CCL13, CCL17, CCL19, CCL22, CD80, FPR3, HLA-DQA1, IL12B
Column: mmc2.xlsx-Table_S1-Unnamed_26

Genes (14): AIF1, CD163, CFP, CLEC5A, CYBB, FCAR, FCN1, FOLR2, LILRA5, MNDA, MS4A6A, RETN, S100A12, TREM1
Column: mmc2.xlsx-Table_S1-Unnamed_28

Genes (8): ADAMDEC1, CHIT1, CLEC5A, CYP19A1, DNASE2B, HK3, MSR1, VSIG4
Column: mmc2.xlsx-Table_S1-Unnamed_29

Genes (9): CLC, CSF3R, CXCR2, FCGR3B, FPR2, HBB, P2RY13, S100A12, TREM1
Column: mmc2.xlsx-Table_S1-Unnamed_30

Genes (9): ADAMTS12, CDKL5, CTRB2, HTR7, MMP17, MSC, PKD2L1, PLA2G5, ZNRF4
Column: mmc2.xlsx-Table_S1-Unnamed_31

Genes (29): ADGRG1, CA2, CCL3, CCL4, CCR5, CD160, CD244, CKS2, CTLA4, CXCL10, ENTPD1, EOMES, FASLG, GAS2, IRF4, ISG20, LAG3, LGALS1, LGALS3, MX1, NFATC1, NR4A2, NRP1, PBX3, PDCD1, PTPN13, RGS16, TNFRSF1B, TNFRSF6B
Column: mmc2.xlsx-Table_S1-Unnamed_32

Genes (20): HFE, HLA-A, HLA-B, HLA-C, HLA-DMA, HLA-DMB, HLA-DOA, HLA-DOB, HLA-DPA1, HLA-DPB1, HLA-DQA1, HLA-DQA2, HLA-DQB1, HLA-DQB2, HLA-DRA, HLA-DRB1, HLA-DRB5, HLA-E, HLA-F, HLA-G
Column: mmc2.xlsx-Table_S1-Unnamed_34

Genes (10): DDX4, IFIT1, IFIT2, IFIT3, IRF7, ISG20, MX1, MX2, RSAD2, TNFSF10
Column: mmc2.xlsx-Table_S1-Unnamed_35

Genes (10): BTLA, CD160, CD274, CTLA4, HAVCR2, LAG3, LAIR1, PDCD1, TIGIT, VSIR
Column: mmc2.xlsx-Table_S1-Unnamed_37

Genes (13): CD2, CD226, CD27, CD28, CD40LG, ICOS, SLAMF1, TNFRSF18, TNFRSF25, TNFRSF4, TNFRSF8, TNFRSF9, TNFSF14
Column: mmc2.xlsx-Table_S1-Unnamed_38

Genes (5): CD274, LGALS9, NECTIN3, PDCD1LG2, VSIR
Column: mmc2.xlsx-Table_S1-Unnamed_39

Genes (11): CD40, CD58, CD70, ICOSLG, SLAMF1, TNFSF14, TNFSF15, TNFSF18, TNFSF4, TNFSF8, TNFSF9
Column: mmc2.xlsx-Table_S1-Unnamed_40

Genes (47): ADORA2A, BTLA, BTNL2, CD160, CD200, CD200R1, CD244, CD27, CD274, CD276, CD28, CD40, CD40LG, CD44, CD48, CD70, CD80, CD86, CTLA4, HAVCR2, HHLA2, ICOS, ICOSLG, IDO1, IDO2, KIR3DL1, LAG3, LAIR1, LGALS9, NRP1, PDCD1, PDCD1LG2, TIGIT, TMIGD2, TNFRSF14, TNFRSF18, TNFRSF25, TNFRSF4, TNFRSF8, TNFRSF9, TNFSF14, TNFSF15, TNFSF18, TNFSF4, TNFSF9, VSIR, VTCN1
Column: mmc2.xlsx-Table_S1-Unnamed_41

Genes (15): CCL5, CD19, CD8B, CXCL10, CXCL13, CXCL9, GNLY, GZMB, IFNG, IL12A, IL12B, IRF1, PRF1, STAT1, TBX21
Column: mmc2.xlsx-Table_S1-Unnamed_42

Genes (235): A2M, ABCG5, ACAA1, ACOX2, ACTB, ACTG1, ADH1B, ADH6, AGT, AKR1C1, AKR7A3, ALDH6A1, AMBP, ANKH, ANXA6, APMAP, APOA1, APOA2, APOB, ARF4, AZGP1, BAG1, BCHE, BLMH, C1R, C3, C5, C6, C8B, C9, CAB39L, CAPZB, CBS, CD74, CDC26, CES1, CHCHD10, CIB1, CKAP5, CLPTM1L, CLU, COLQ, COX5A, COX7A2, CPB2, CPM, CPSF1, CSDE1, CSTB, CTSD, CTSZ, CYP3A4, CYP3A5, CYP4A11, DCUN1D5, DDT, DHCR24, DHCR7, DNAJC7, DVL1, ECE1, ECH1, EGLN1, EHHADH, EIF3D, EIF3H, ERN1, ETHE1, F8, FABP1, FAU, FBP1, FBXW5, FGA, FGG, FN1, FSHR, FTCD, FTH1, GALNS, GAMT, GATM, GC, GCSH, GDI2, GLUD1, GLUL, GSTA2, GTF2F1, HAL, HAO1, HEATR5B, HLCS, HNRNPC, HNRNPU, HPD, HPX, HSD17B13, HSP90AA1, HSPA5, HSPBAP1, ICAM3, IFI6, IFRD2, IL12RB1, IL27, INSR, INTS6, INTS7, IRF1, ITGB1BP1, KCNK5, KIF12, KLF6, LAMB1, LAPTM5, LARP4B, LCAT, LRPAP1, LTBP3, LUC7L, MASP1, MED16, MEF2C, MGAT4B, MGLL, MGME1, MLXIPL, MPC2, MPP1, MRPL24, MRPS31, MT1G, N4BP2L1, NDRG2, NFYB, NHP2, NMRK1, NPC1L1, NPRL2, NR2C2AP, NTAN1, NUDT12, NUP210, NUP54, NUPR1, OAT, PATL1, PCBD1, PDGFD, PEX10, PFN1, PIGO, PIGR, PJA2, POLR2I, PPP1R12C, PPP1R1A, PPP2R1B, PPP6C, PROS1, PSAP, PTGR1, PTTG1IP, QDPR, RAB5C, RAD51AP2, RARRES2, RBP5, RDH16, RHCE, RNF216, RPL12, RPL30, RPL8, RPS14, RPS15A, RPS2, RPS6, RRBP1, RSRC2, RTN4, RUVBL1, SARAF, SDC1, SERP1, SERPINA1, SERPINA11, SERPINA6, SERPINC1, SIRT7, SLC19A1, SLC35A2, SLC35D1, SLC37A4, SLC38A10, SLC43A3, SMIM14, SNX32, SPARC, SRD5A2, SSR2, STAP2, STARD10, SULT1A1, SULT1A2, SYCE2, TAT, TENM1, TFR2, THAP7, TKT, TMEM176B, TMEM185A, TMEM86B, TMPRSS11B, TMPRSS6, TNIP1, TP53INP2, TPST2, TRAM1, TRAP1, TST, TSTD1, TYROBP, UBE2H, UBXN6, UQCR11, UQCRB, VKORC1, VTI1B, XDH, ZDHHC7, ZFP36L1, ZNF335
Column: mmc2.xlsx-Table_S8-Unnamed_5

Genes (98): ACAA1, ACTB, ADH1B, ADH6, AGT, AKR1C1, ANXA6, APMAP, APOA1, APOA2, APOB, AZGP1, BCHE, C3, C6, C8B, C9, CAB39L, CACNA2D1, CBS, CD74, CES1, CHCHD10, CLIC3, CLU, COLQ, COX5A, CP, CPB2, CPM, CSDE1, CTSZ, CYP3A4, DHCR24, DNAJC7, EIF3D, ETHE1, FAU, FBP1, FBXW5, FGA, FGG, FTCD, FTH1, GALNS, GAMT, GATM, GC, GCSH, GSTA2, GTF2F1, HAL, HEATR5B, HNRNPC, HNRNPU, HSD17B13, IFI6, INSR, ITGB1BP1, KCNK5, LAMB1, LARP4B, MGAT4B, MT1G, NDRG2, NFYB, NMRK1, PDGFD, PFN1, PIGO, PPP1R1A, RASGEF1B, RDH16, RNF216, RRBP1, RUVBL1, SERPINA1, SERPINA11, SERPINA6, SERPINC1, SLC35D1, SLC38A10, SNX32, SULT1A1, SYCE2, TAT, TENM1, THAP7, TMEM86B, TP53INP2, TRAM1, TRAP1, TST, UBE2H, UQCR11, VKORC1, VTI1B, XDH
Column: mmc2.xlsx-Table_S12-Table_S12_Average_expression_levels_of_IHTGs_in_spots_with_versus_without_transcriptionally_active_viral_integration_in_adult_patients_based_on_spatial_transcriptomics

Paper: PMC13562084
